Paper: PMC5402263
Gene lists read by software from the paper's tables and supplementary files (Rummagene). Names were converted to human gene symbols, whatever the organism studied; row order is not kept.

Column: srep46695.nxml--Gene
Caption: M vs. C and P vs. C comparisons are listed in Tables 1 and **2**  Genes up-regulated and down-regulated in the ICLN of paucibacillary sheepMulti vs controlPROCS100A8S100A12FMO3MGAT3RNF186IGHG1COLCA2IGLV9–49XDHIGHEIGLC1CFAP74SAA3C21orf58IGLV1-51DPEP2RPL17IGLV1-50IGLV8-61CCL7KRT5METPTPRZ1CPA3ZFR2RIMBP2RGS13RASSF9GLI3LAMC2MOXD1SBK3FCAMRHDCDAB1RNASE6SERPINA5OLFM3GPR143
Genes (32): MGAT3, RGS13, GLI3, OLFM3, MOXD1, S100A8, CFAP74, DPEP2, FMO3, RPL17, RNF186, CPA3, RNASE6, POU2AF3, KRT5, SBK3, FCAMR, CCL7, C21orf58, ZFR2, PTPRZ1, S100A12, RASSF9, MET, PROC, HDC, XDH, LAMC2, SERPINA5, GPR143, RIMBP2, DAB1

Column: srep46695-s3.xls-Sheet1-Supplementary_Table_S4
Caption: Supplementary Table S4
Genes (81): CXCL11, IL10RA, CX3CR1, CXCL9, TNFSF4, CXCR5, SPP1, IL17A, CCR4, CCL8, CCR5, CCR2, IL9, CXCL8, BMP2, IL6R, IL1B, IL7, TNFSF10, IL13, IL16, CCL16, IL27, IL2RG, CCR3, IL17F, IL33, CSF1, CSF2, IL6ST, IL3, CCL3, CCR1, CCL26, CD40LG, LTA, IL1R1, IL5, CCL11, AIMP1, OSM, TNFRSF11B, MIF, CCL24, IL21, TNFSF13B, CXCR3, TNF, CXCL5, IL15, CCR8, IL17B, CXCL13, CCL5, C5, TNFSF14, IFNG, TNFSF11, FASLG, IL10RB, CCL1, NAMPT, IL1RN, CXCR1, CCL4, CXCL10, CCR6, CCL20, CXCL12, CCL22, CCL17, IL1A, VEGFA, TNFSF13, LTB, CCL2, CCR10, PF4, CSF3, IL4, IL9R
